Paper: PMC7983271
Gene lists read by software from the paper's tables and supplementary files (Rummagene). Names were converted to human gene symbols, whatever the organism studied; row order is not kept.

Column: 12974_2021_Article_2126.nxml--Antibody
Caption: from blood and sciatic nerve of (n = 5–6/group) was prepared as previously described [**1**]  List of antibodies used for FACSCD8CD11bCD45CD62LCD86CD115CCR2CX3CR1F4/80MHCICD44CD43
Genes (9): CD86 CD8A CSF1R PTPRC SPN CD44 CCR2 CX3CR1 SELL
